Gene lists read by software from the paper's tables and supplementary files (Rummagene). Names were converted to human gene symbols, whatever the organism studied; row order is not kept.

Genes (7): C2 C3 C4A C5 C6 C7 PPP1CB
Column: materials-15-00582.nxml--Parameter
Caption: model, and the anisotropic material model for fiber reinforcement are displayed in Table 8, **Table 9**  Material parameter set for the SMA materialRoom Temperature (Room Temperature)MPEXC1C2C3C4C5C6C7

Paper: PMC8777809
